Gene lists read by software from the paper's tables and supplementary files (Rummagene). Names were converted to human gene symbols, whatever the organism studied; row order is not kept.

Genes (8): WASHC1, DMRT1, DMRT2, ZNG1A, DMRT3, DOCK8, FOXD4, KANK1
Column: dsy007_supplementary_table_s2r.xlsx-9p24_3-Unnamed_3
Caption: region at 14q13.1 were obtained using the Ion AmpliSeq Designer and are listed in **Supplementary Table S2**  Click here for additional data file

Genes (10): SNX6, PSMA6, EAPP, BAZ1A, CFL2, PRORP, SRP54, SPTSSA, PPP2R3C, EGLN3
Column: dsy007_supplementary_table_s2r.xlsx-14q13-Unnamed_3
Caption: region at 14q13.1 were obtained using the Ion AmpliSeq Designer and are listed in **Supplementary Table S2**  Click here for additional data file

Genes (8): PRORP, EGLN3, SRP54, PSMA6, BAZ1A, PPP2R3C, EAPP, SNX6
Column: dsy007.nxml--Gene_ID
Caption: 10 gene loci at 14q13 in the total genomic DNA reveals 36 informative positions (**Table 2**)  Variant frequency for the 14q13 regionEGLN3EAPPSNX6BAZ1ASRP54PPP2R3CKIAA0391PSMA6

Paper: PMC6105103
